Gene lists read by software from the paper's tables and supplementary files (Rummagene). Names were converted to human gene symbols, whatever the organism studied; row order is not kept.

Genes (340): IL6R PAX9 MAPK3 CDH23 ETS1 PLXND1 MAPK13 CRIP2 FAM246C SIX1 TSSK6 GRK5 TBX4 DUS1L SEMA6B KLHDC7B SLC35E4 CR1L ZDHHC13 NDEL1 CLDN11 GALNT3 TIGD3 DOCK6 ENPP2 NXN SEMA4D IRF4 MYEOV PPIF PCDH10 ANKS1A ADARB1 CACNA1I ABCC9 ZMYND10 APTX CYB5R3 DLGAP5 CACNA1D JPH3 SMAD6 CDCA7 ADAMTS7 ZC3H12A PXN ODC1 TMPRSS9 HPCAL1 INPP5A FOXF2 EXD3 ENO1 SFN PDE1C JAM3 NEDD9 CRHR2 NXPH3 SIX4 WNT3A FAT1 GATA3 E2F3 NTM GSTM5 ILDR2 SLC7A1 TBC1D16 CD34 NXPH4 PHB2 AVPR1A RAC3 BICDL1 SDK1 NEFH TCF4 NHERF2 SLC16A3 XRCC3 DAB2IP KNL1 NHSL3 VAX2 PIF1 ITGA8 FOXD4L1 KRTCAP3 HOXC4 TSPEAR PLAC9 ARHGEF15 MTHFD2 UHRF1 ACVRL1 MOCS1 SLC35F3 TNS1 CRHBP FOXD2 BCL3 FGD5 SEMA6A MYO15B MED12L FOXF1 ZNF521 TSPAN10 PIEZO2 MEX3A ARHGAP25 CFTR CDKN2A KCNN2 EMP2 RAB26 EIF5A2 SHC2 TSPAN9 TAFA5 CSPG5 E2F8 PTGDR DENND3 AGTR1 RIMS2 AJAP1 CILP2 SFXN1 SLC7A5 PRDM16 UNKL KANK2 ERN2 PRR15 PTPRN2 HOXD3 TTC22 LBX2 MSH6 GUCY2D TELO2 FNDC1 IFFO1 DOK6 SHANK2 CCDC39 FRMD4A SCUBE1 DNAAF5 RAB11FIP1 COL8A2 ZBTB16 N4BP1 GOLGA7B MOV10L1 LY6K NFIX TTYH3 GALNT17 RPS2 CPXM2 MYCN TAFA2 PAICS HK2 ARHGEF4 PRCD SECTM1 MEIS1 SOX17 MKI67 WNT7B TSPAN4 PTCRA TG JAG1 MASP1 PALM SH3RF3 PTGER2 TRIM59 TBX15 HOXB2 PEBP4 NOCT PITPNM2 OVOL1 KCNA5 KIF5C EFCC1 JDP2 TMPRSS6 GPR150 HOXA2 KRT86 AFF3 TRIM2 MDFI HOXB7 ZEB2 GREB1 CLIC6 TAL1 STK33 ARL4C ZHX3 NIBAN2 MAPK8IP2 SNRNP25 TRIM58 TYMS RIMS3 ITPKA MEIS2 CELSR1 PHACTR3 PDE2A ENTPD2 H3C6 ACACB RHPN1 PLCXD3 MYBL2 CRACDL IRX2 OBSCN GNA11 TTC6 BCL11A MAFK FCHO1 LRAT HSPA12B HIP1 NACC2 NRTN SLC4A3 TNK2 NEMP1 NLN MVB12B NRN1 NDNF GAS7 TSPAN33 SSTR1 ATIC LRRN4CL MACROD2 PEAR1 BMP2 KCNQ5 ZNF503 MATK SEPTIN9 NFATC1 FGF12 SPRED3 ADGRG1 ODAD1 CDO1 SLC38A1 GNG7 GAREM2 ALPL PDK4 TBX3 MIDN SLC44A2 GATA2 NUP210L SOX9 GRIN2D IL12RB2 PROB1 FBXL8 TMED3 PAX5 AP3B2 RGS3 PRR36 WASF3 LRFN4 ZSCAN18 SLC19A1 PRKCZ TNFAIP3 SEMA4B FZD10 AQP1 NFIC ADSS1 SATB2 NDRG1 EBF2 SYNPO LAD1 CLEC14A CDH3 LIMS2 ENG HELB AMPD3 OSBPL3 TNFRSF13C PCNX2 CACNG4 TBX1 PPP1R16B CD81 MMRN2 KANK3 RIPOR3 CPNE7 RHBDL1 PPP2R2B LRCOL1 EFEMP2 SAPCD2 EXOSC3 GIPC2 NR2F2 KIAA1671 ADA COX7A1 APBB2 ADD2 FOXK2 HLX CASZ1 CARD14 ZNF296 SEL1L3 FYTTD1 FAIM2 SLC12A4 SULT1A1 GATA6
Column: ADVS-11-2308884-s001.xlsx-S6-Unnamed_1

Paper: PMC11151077
